Source: Rummagene, which extracts columns of genes from supplementary tables. Genes are given as human symbols even where the study used another organism, and not in the table's order.

Genes (1598): ABCA2, ABCA7, ABCD4, ABCG2, ABHD13, ABHD15, ACACB, ACAP3, ACP4, ACP7, ACTA1, ACTA2, ACTRT3, ACVR2B, ADAMTS15, ADAMTS16, ADAP2, ADAT2, ADAT3, ADCY6, ADM, ADNP2, ADO, ADORA2B, ADPRM, ADPRS, AEN, AFG1L, AGAP4, AGAP6, AGTPBP1, AIRIM, AJUBA, AKAP10, AKIRIN1, ALDH1A3, ALDH3A1, ALG11, ALG2, ALKBH2, ALKBH4, ALS2CL, AMDHD2, AMER1, AMH, AMIGO1, AMOTL2, ANGPTL4, ANKRD13B, ANKRD36, ANKRD36C, ANKRD40, ANKRD46, ANKRD49, ANKRD50, ANKRD52, ANKRD54, ANKZF1, ANO8, ANO9, AP3M2, AP5B1, AP5S1, AP5Z1, APBB3, APOL1, APOL2, ARF6, ARFGAP1, ARFIP1, ARFRP1, ARGLU1, ARHGAP40, ARHGEF17, ARHGEF19, ARID4B, ARID5A, ARK2N, ARL14, ARL14EP, ARL4A, ARL4C, ARMC5, ARMC7, ARMCX6, ARRDC3, ARVCF, ASAH2B, ASB16, ASCC3, ASCL2, ASPHD2, ASPNAT, ATF3, ATF5, ATF7, ATXN1L, ATXN7L3B, AUNIP, AVIL, AXIN2, B3GALT5, B3GALT6, B3GALT9, BAG5, BAHD1, BAK1, BAMBI, BARX2, BBS12, BCDIN3D, BCL11A, BCL2L2, BCL6, BCL7A, BCLAF3, BDNF, BET1L, BHLHA15, BHLHE40, BIN3, BIRC2, BIRC3, BLCAP, BLOC1S3, BLOC1S4, BMI1, BMP2, BMPR1B, BOK, BORCS6, BRD2, BTG1, BTG2, BTN2A1, BTN2A2, C15orf62, C17orf67, C18orf54, C19orf12, C19orf25, C1QTNF6, C1orf115, C1orf159, C1orf174, C1orf216, C1orf226, C1orf56, C1orf74, C21orf58, C21orf91, C2orf15, C2orf69, C2orf72, C3orf18, C4orf46, C5orf24, C6orf120, C6orf132, C9orf152, C9orf40, C9orf72, CABLES1, CABP4, CABYR, CAMKK1, CBX2, CBX4, CBX7, CCDC117, CCDC120, CCDC121, CCDC137, CCDC71, CCDC71L, CCDC78, CCDC97, CCN1, CCNG2, CCNL1, CCNL2, CCNO, CCNT1, CCRL2, CD274, CDAN1, CDC14A, CDC23, CDC25B, CDC42EP2, CDC42EP3, CDC42EP4, CDC42SE1, CDCA4, CDCA5, CDCA7, CDH24, CDK10, CDK20, CDK5R1, CDKN2D, CDPF1, CEBPA, CEBPB, CEBPD, CEBPG, CENPT, CEP162, CEP19, CEP97, CFAP161, CHAC1, CHAMP1, CHD2, CHIC1, CHMP6, CHRM3, CHRNA10, CHST3, CIAO3, CIPC, CISH, CIT, CKS2, CLBA1, CLCN7, CLDN23, CLDN4, CLIP4, CLK3, CLUH, CMIP, CMPK2, CNEP1R1, CNOT12, CNPPD1, CNST, CNTF, COA7, COG2, COIL, COMMD5, COPS3, COQ10A, CPLANE2, CPNE7, CPSF7, CPTP, CRACR2B, CRCP, CREBZF, CRK, CRKL, CRTAM, CSAD, CSF2, CSK, CSRNP1, CSRNP2, CSTF2T, CTDSPL2, CTH, CTU1, CWC25, CX3CL1, CXCR6, CXXC5, CYB561, CYB561D1, CYBC1, CYP1A1, CYP1B1, CYP2R1, CYREN, CYTH1, CYTH3, D2HGDH, DACT1, DBF4B, DCAF16, DCLRE1C, DCUN1D2, DDI2, DDIAS, DDIT4, DDX10, DDX11, DDX28, DDX31, DDX39A, DENND2C, DFFB, DGKQ, DIPK1B, DIPK2A, DIRAS2, DLC1, DMBX1, DMPK, DMRTA2, DMTF1, DNAAF2, DNAJB2, DNAJB9, DNAJC30, DNMT3B, DOK3, DOK7, DOLK, DOLPP1, DPF1, DSTYK, DTL, DTX4, DUSP1, DUSP18, DUSP22, DUSP3, DUSP6, DUSP7, DYRK2, E2F2, E2F7, EAF1, EDRF1, EEF1AKMT3, EEIG1, EFNA3, EFNA4, EFNA5, EGLN2, EGR1, EID2, EIF1B, ELAC1, ELF1, ELF3, EMC9, EME2, EMILIN1, EMILIN2, EML3, ENGASE, ENPP5, EPC1, EPC2, EPHA10, EPHA2, EPHA4, EPHB3, EPN2, EPOR, ERF, ERFE, ETAA1, EVA1C, EXOC8, EXOG, EXOSC6, EZH1, FAAH, FADD, FAM110A, FAM110C, FAM168B, FAM174B, FAM193A, FAM217B, FAM219A, FAM219B, FAM220A, FAM241B, FAM43A, FAM53C, FAM89A, FANCC, FANCF, FAS, FASTKD5, FBF1, FBXL14, FBXL15, FBXL18, FBXL8, FBXO30, FBXO34, FBXO38, FBXO41, FBXO44, FBXO46, FBXO48, FBXO5, FBXO9, FBXW10B, FCHSD1, FEM1A, FEM1B, FEM1C, FERMT3, FGD1, FHIP2B, FJX1, FKBPL, FOS, FOXA1, FOXC1, FOXD1, FOXJ2, FOXK1, FOXP1, FOXQ1, FRAT1, FRAT2, FRMD3, FRMD4B, FRMD6, FRMD8, FRS2, FRYL, FSTL3, FUCA1, FUT1, FUT2, FUT4, FYN, FZD2, FZD5, FZD7, FZD8, GAB1, GAB2, GABARAPL1, GAD1, GADD45A, GADD45B, GARRE1, GATA2, GATA6, GATAD1, GATD1, GCC1, GCNT1, GDF15, GEM, GEMIN7, GFER, GFOD1, GFPT2, GIGYF1, GINS3, GJA3, GJB3, GLCCI1, GLI4, GLYCTK, GMEB2, GMNN, GMPPB, GNAI1, GOLGA8A, GON4L, GOSR2, GPR157, GPR37, GPR39, GPR63, GPRC5D, GPRIN2, GPT, GRB7, GRHL2, GRHL3, GRPEL2, GSPT2, GTF3C4, GTPBP2, GTPBP3, H1-2, H1-3, H2AC11, H2AC13, H2AC14, H2AC16, H2AC20, H2AC25, H2AC4, H2AC8, H2BC11, H2BC12, H2BC13, H2BC14, H2BC15, H2BC17, H2BC18, H2BC21, H2BC26, H2BC5, H2BC6, H2BC8, H2BC9, H3C12, H3C13, H3C7, H4C11, H4C12, H4C13, H4C2, H4C3, H4C4, HACL1, HAGHL, HASPIN, HAUS3, HAUS8, HBEGF, HCFC1R1, HCFC2, HCN2, HDAC10, HDHD3, HEATR5B, HELB, HEMK1, HERC2, HES1, HES4, HES6, HES7, HEXD, HEXIM1, HHEX, HIC2, HILPDA, HJURP, HK2, HOXA10, HOXA11, HOXA13, HOXA9, HOXB13, HOXB8, HOXD10, HOXD9, HPS6, HRCT1, HRH1, HSF4, HYLS1, IBA57, ID1, ID3, IDUA, IER3, IER5, IER5L, IFFO2, IFIT2, IFIT3, IFIT5, IFT52, IFT70B, IGSF9, IGSF9B, IL22RA1, IL24, IL36RN, IMP3, INAFM1, INAFM2, INAVA, ING1, ING2, ING3, ING4, ING5, INHBB, INKA2, INO80E, INPP5E, INPP5J, INTS5, INTS6L, IQCC, IRAK2, IRF1, IRF2BP1, IRF2BP2, IRF2BPL, IRGQ, IRS1, IRX3, IRX5, ISG20L2, ISL2, ISX, ITPKC, ITPR1, ITPRIPL2, JAGN1, JAM3, JMJD4, JOSD1, JPH1, JRK, JRKL, JUN, JUND, KBTBD6, KBTBD7, KCNE3, KCNJ11, KCNJ8, KCNK6, KCNV1, KCTD11, KCTD13, KCTD14, KCTD5, KCTD6, KDM5B, KDM8, KIAA0040, KIAA0232, KIAA1586, KICS2, KIF18B, KIFC2, KLF10, KLF11, KLF15, KLF16, KLF4, KLF9, KLHDC10, KLHDC7A, KLHDC8B, KLHL12, KLHL17, KLHL21, KLHL25, KLHL28, KLHL42, KLHL9, KRABD5, KRCC1, KTI12, L3HYPDH, LARGE1, LAT2, LATS2, LCMT2, LDAF1, LDB1, LDLR, LEMD2, LENG8, LETMD1, LFNG, LGALS2, LHX6, LIMD1, LIME1, LIN52, LIPT1, LIPT2, LMBR1L, LMNTD2, LOC122539214, LPAR2, LPIN1, LPIN2, LPIN3, LPXN, LRATD1, LRATD2, LRFN4, LRIF1, LRP5, LRRC14, LRRC20, LSM11, LTB4R, LTB4R2, LUC7L3, LURAP1L, LUZP1, LYG1, LYPD6, LYSMD1, LYSMD3, LYSMD4, LZTR1, LZTS2, MAB21L4, MACIR, MAD1L1, MAFF, MAFG, MAFK, MAGEF1, MAML1, MAN2A2, MAN2C1, MANBAL, MAOB, MAP3K10, MAP3K8, MAPK12, MAPK14, MAPK8IP3, MARS2, MARVELD3, MAST3, MAT2A, MATCAP1, MAVS, MBLAC1, MBLAC2, MBP, MCL1, MCTP2, MDM4, MEAK7, MED10, MED18, MED22, MED26, MED27, MED29, MED7, MED9, MEGF6, MEPCE, METRN, METTL18, METTL3, METTL4, MEX3A, MFAP3, MFSD6L, MGAT2, MICAL3, MICALL2, MIEF2, MIER2, MIGA2, MIS12, MLLT10, MLPH, MMP14, MNT, MNX1, MOAP1, MOB2, MOB3C, MOCS3, MON1B, MOSMO, MPP3, MRFAP1L1, MRM1, MRPL49, MRTFA, MSANTD2, MSANTD4, MSL2, MSX1, MSX2, MTERF2, MTERF4, MTF2, MTHFD1L, MTHFR, MTNAP1, MTSS1, MTUS1, MTX3, MVD, MXRA8, MYBL1, MYCL, MYH3, MYOF, MYPOP, MYRIP, MZF1, NAA40, NABP1, NANP, NAT9, NBAS, NBEAL2, NBPF1, NBPF8, NCBP2AS2, NCK1, NCR3LG1, NDEL1, NDP, NDUFAF5, NECTIN4, NEDD9, NEIL1, NEK11, NEU3, NEURL1B, NFKBIA, NFKBIL1, NFKBIZ, NHLRC3, NIPAL1, NKIRAS2, NKRF, NKX3-1, NLGN2, NLK, NLRX1, NOL3, NOXA1, NPDC1, NR1D1, NR2C2AP, NR2F1, NRARP, NRBP2, NRF1, NRP1, NTN3, NUDT14, NUDT18, NUFIP2, NUP205, NXT1, OAS2, OPA3, OPLAH, OPN1SW, ORC1, ORC6, ORMDL3, OSBPL7, OSGIN1, OSR2, OTUD1, OTULIN, OVOL1, OXLD1, OXSM, P2RY1, P2RY2, PABIR1, PALM3, PAN2, PANK3, PAQR6, PAQR7, PARP16, PARP6, PARS2, PASK, PATZ1, PAX8, PAXIP1, PCED1A, PCGF2, PCGF6, PDCD7, PDE12, PDE4D, PDE9A, PDGFB, PDIK1L, PDP1, PDP2, PDS5B, PDSS1, PDX1, PDXP, PELI1, PELI3, PELO, PER1, PET117, PEX11A, PEX11B, PEX12, PGAP3, PGBD2, PGBD4, PGGHG, PGS1, PHETA1, PHF13, PHLDA1, PHOSPHO2, PIBF1, PIF1, PIGBOS1, PIGC, PIGQ, PIK3R3, PILRB, PIM1, PIM2, PIM3, PIP4P1, PISD, PIWIL4, PKD1, PKDCC, PLAC9, PLAGL2, PLAUR, PLCD4, PLD6, PLEKHF1, PLEKHG4, PLEKHH1, PLEKHJ1, PLEKHN1, PLEKHO2, PLK2, PLPP6, PLXNA3, PLXNB1, PNISR, PNN, PNRC2, POFUT2, POFUT3, POFUT4, POLG2, POLR1G, POLR2D, POP7, POU5F1B, PPARA, PPCDC, PPFIBP2, PPM1F, PPP1R12C, PPP1R15A, PPP1R15B, PPP1R26, PPP1R3B, PPP1R3D, PPP1R3E, PRAG1, PRDM1, PRDM2, PRELID3A, PREP, PRIM2, PRKAB2, PRKCE, PRMT6, PROX1, PRR14L, PRR15, PRR15L, PRR5L, PRRG1, PRRT3, PRSS3, PRX, PSCA, PSD4, PSMC3IP, PTAR1, PTBP2, PTGER2, PTGER4, PTPDC1, PTPRJ, PUS3, PWWP2A, PWWP2B, PXDC1, PYGO2, PYROXD2, R3HCC1L, RAB11FIP2, RAB11FIP5, RAB19, RAB2B, RAB33B, RAB9A, RABIF, RAI1, RANBP6, RAP2B, RAPGEFL1, RARRES2, RASGEF1B, RASSF1, RASSF10, RASSF7, RBM14, RBM43, RBM48, RBM4B, RBM5, RBMXL1, RBP5, RCCD1, RDH14, RECQL5, RELL2, RELT, RESF1, RFXAP, RGL1, RGL3, RHBDD3, RHEBL1, RHOB, RHOBTB1, RHOG, RHOV, RHPN1, RIC1, RICTOR, RIOX1, RIPK4, RIT1, RND3, RNF113A, RNF122, RNF126, RNF139, RNF146, RNF169, RNF19A, RNF207, RNF215, RNF217, RNF223, RNF227, RNF25, RNF34, RNF43, RNGTT, ROGDI, ROR1, RPP25L, RPP38, RPS6KL1, RPUSD2, RRH, RRS1, RSAD1, RSRP1, RTL10, RTL6, RTP3, RTTN, RUMY1, RUMY4, RUNDC1, RWDD2A, RWDD3, RXRB, S1PR2, SAC3D1, SACK1B, SAMD10, SAP30L, SASH1, SASS6, SAYSD1, SCAPER, SCIN, SCML2, SDHAF1, SDR39U1, SEC31A, SEC31B, SELPLG, SEMA3B, SEMA3C, SENP5, SENP8, SEPTIN1, SERTAD1, SERTAD3, SESN1, SF3B2, SGK1, SH2B1, SH3BP2, SH3BP5L, SH3RF1, SHFL, SHROOM1, SIAH1, SIAH2, SIK3, SIPA1, SIPA1L2, SIRAL2, SIX4, SIX5, SKIDA1, SLC16A8, SLC19A1, SLC19A2, SLC1A1, SLC25A24, SLC25A25, SLC25A27, SLC25A28, SLC25A29, SLC25A37, SLC25A42, SLC25A44, SLC26A1, SLC26A11, SLC26A6, SLC29A2, SLC2A1, SLC30A1, SLC30A4, SLC35C1, SLC35E4, SLC36A1, SLC37A1, SLC38A2, SLC39A13, SLC46A1, SLC4A3, SLC52A3, SLC61A1, SLC66A1, SLC67A1, SLC6A6, SLC6A8, SLC71A1, SLC7A5, SLC9A3, SMAD3, SMAD7, SMCO4, SMCR8, SMG5, SMG8, SMG9, SMIM12, SMIM13, SMIM3, SMIM47, SMYD4, SNAI1, SNAPC5, SNIP1, SNN, SNRNP35, SNX11, SNX33, SNX5, SNX9, SOCS2, SOCS4, SOCS5, SOCS6, SOCS7, SORL1, SOWAHB, SOWAHC, SOX12, SOX4, SP5, SPATA2L, SPATS2L, SPHK2, SPIN3, SPPL2B, SPRN, SPRTN, SRMS, SRSF7, SS18L1, STBD1, STK3, STK35, STMND1, STON2, SUGP1, SULT1A1, SUOX, SUSD6, SWSAP1, SYCE1L, SYNJ2, SYT12, SYT8, SYTL1, TAB1, TADA1, TADA2B, TAF11, TAF1C, TAF7, TAF8, TAFAZZIN, TAOK2, TBC1D20, TBC1D22B, TBC1D24, TBC1D2B, TBC1D8, TBCC, TBCCD1, TDG, TEAD3, TEDC1, TEDC2, TEF, TEFM, TEKTIP1, TELO2, TENM3, TENT4A, TENT5A, TENT5C, TEPSIN, TERF2IP, TERT, TEX10, TEX14, TFAP2A, TFAP2C, TGFB3, TGIF2, THADA, THAP10, THAP11, THAP5, THAP6, THEM6, THSD1, TICAM1, TIFA, TIGD2, TIGD3, TIMM10B, TIMM29, TIMM8A, TIPARP, TJAP1, TK2, TLCD5, TLE4, TLNRD1, TM2D3, TMC8, TMCO6, TMEM101, TMEM102, TMEM106A, TMEM11, TMEM115, TMEM125, TMEM129, TMEM131L, TMEM139, TMEM140, TMEM167B, TMEM17, TMEM170A, TMEM170B, TMEM177, TMEM182, TMEM184A, TMEM185A, TMEM185B, TMEM186, TMEM203, TMEM221, TMEM243, TMEM250, TMEM259, TMEM267, TMEM41A, TMEM60, TMEM79, TMEM86A, TMUB2, TNFAIP1, TNFRSF10D, TNFRSF12A, TNFSF15, TNFSF9, TNK2, TNNI2, TNPO2, TOB1, TOB2, TOMM40L, TOPORS, TOR4A, TP53RK, TPM2, TPRA1, TRA2B, TRAF5, TRAM2, TRIB2, TRIB3, TRIM13, TRIM27, TRIM3, TRIM32, TRIM35, TRIM45, TRIM56, TRIM62, TRIM65, TRIM66, TRIM68, TRIO, TRMT10C, TRMT2A, TRMT61A, TRMU, TRPM2, TRPV1, TRPV3, TSC22D3, TSLIG2, TSPOAP1, TSSC4, TSTD2, TTC33, TUBGCP6, TUT1, TUT7, TWNK, TXLNA, TXNL4B, TYMP, TYSND1, TYW1B, TYW2, UBA2, UBALD1, UBIAD1, UBN1, UBOX5, UBR4, UBTD2, UFSP1, UNC119B, UNKL, UPF3B, UQCC4, USP24, USP27X, USP35, USP42, USP6NL, UTP14C, UVRAG, VAMP1, VANGL2, VCPIP1, VHL, VPS11, VPS13B, VPS18, VPS37C, VPS8, VRK1, VWA1, WDCP, WDR20, WDR27, WDR37, WDR4, WDR53, WDR5B, WDR6, WDR81, WDR89, WDR90, WEE1, WHR1, WIPF2, WNT5B, XKR8, XRCC3, YAE1, YJEFN3, YPEL2, YRDC, YTHDC1, YTHDF2, ZBED4, ZBED5, ZBED8, ZBED8L, ZBTB1, ZBTB26, ZBTB3, ZBTB32, ZBTB33, ZBTB37, ZBTB39, ZBTB4, ZBTB40, ZBTB42, ZBTB45, ZBTB47, ZBTB49, ZBTB5, ZBTB8A, ZC3H10, ZC3H12A, ZC3HAV1L, ZCCHC3, ZCCHC8, ZDHHC18, ZDHHC23, ZDHHC8, ZFAT, ZFC3H1, ZFP14, ZFP36L1, ZFP41, ZFP62, ZFP69, ZFTA, ZFYVE27, ZGLP1, ZGPAT, ZKSCAN2, ZKSCAN3, ZKSCAN8, ZMYND15, ZMYND8, ZNF10, ZNF101, ZNF107, ZNF112, ZNF12, ZNF121, ZNF136, ZNF160, ZNF165, ZNF169, ZNF17, ZNF174, ZNF180, ZNF181, ZNF182, ZNF189, ZNF211, ZNF212, ZNF215, ZNF217, ZNF226, ZNF227, ZNF232, ZNF234, ZNF235, ZNF239, ZNF24, ZNF248, ZNF260, ZNF263, ZNF274, ZNF275, ZNF280C, ZNF281, ZNF283, ZNF286A, ZNF316, ZNF318, ZNF319, ZNF322, ZNF324B, ZNF329, ZNF33A, ZNF33B, ZNF343, ZNF346, ZNF354A, ZNF354B, ZNF367, ZNF391, ZNF397, ZNF408, ZNF417, ZNF420, ZNF426, ZNF441, ZNF444, ZNF445, ZNF449, ZNF48, ZNF485, ZNF488, ZNF490, ZNF497, ZNF500, ZNF514, ZNF516, ZNF517, ZNF518A, ZNF518B, ZNF524, ZNF526, ZNF551, ZNF552, ZNF555, ZNF561, ZNF563, ZNF566, ZNF57, ZNF574, ZNF576, ZNF579, ZNF581, ZNF586, ZNF587, ZNF587B, ZNF589, ZNF594, ZNF596, ZNF607, ZNF609, ZNF619, ZNF620, ZNF624, ZNF628, ZNF629, ZNF641, ZNF644, ZNF646, ZNF655, ZNF668, ZNF670, ZNF672, ZNF680, ZNF69, ZNF691, ZNF692, ZNF696, ZNF697, ZNF70, ZNF708, ZNF71, ZNF710, ZNF717, ZNF718, ZNF721, ZNF74, ZNF740, ZNF747, ZNF749, ZNF75D, ZNF764, ZNF765, ZNF766, ZNF768, ZNF775, ZNF776, ZNF782, ZNF783, ZNF784, ZNF785, ZNF79, ZNF791, ZNF800, ZNF81, ZNF814, ZNF823, ZNF830, ZNF839, ZNF84, ZNF862, ZNF865, ZNF875, ZNF878, ZNF892, ZNHIT2, ZSCAN12, ZSCAN16, ZSCAN2, ZSCAN21, ZSCAN22, ZSCAN26, ZSCAN29, ZSCAN9, ZSWIM1, ZSWIM3, ZXDA, ZXDB, ZXDC
Column: 41467_2020_18266_MOESM5_ESM.xlsx-GANP1_3h_aux_to_GANP1_unt_Sig30-id
Caption: individual nucleoporin and found surprisingly distinct transcriptomic signatures for each constituent of BSK-NUPs (Fig. **2**)  Supplementary Data 2

Genes (1603): ABCA2, ABCA7, ABCD4, ABCG2, ABHD13, ABHD15, ACACB, ACAP3, ACP4, ACP7, ACTA1, ACTA2, ACTL10, ACTRT3, ACVR2B, ADAMTS15, ADAMTS16, ADAP2, ADAT2, ADAT3, ADCY6, ADM, ADNP2, ADO, ADORA2B, ADPRM, ADPRS, AEN, AFG1L, AGAP4, AGAP6, AGTPBP1, AIRIM, AJUBA, AKAP10, AKIRIN1, ALDH1A3, ALDH3A1, ALG11, ALG2, ALKBH2, ALKBH4, ALS2CL, AMDHD2, AMER1, AMH, AMIGO1, AMOTL2, ANGPTL4, ANKRD13B, ANKRD36, ANKRD36C, ANKRD40, ANKRD46, ANKRD49, ANKRD50, ANKRD52, ANKRD54, ANKZF1, ANO8, ANO9, ANXA8, AP3M2, AP5B1, AP5S1, AP5Z1, APBB3, APOL1, APOL2, ARF6, ARFGAP1, ARFIP1, ARFRP1, ARGLU1, ARHGAP40, ARHGAP42, ARHGEF17, ARHGEF19, ARID4B, ARID5A, ARK2N, ARL14, ARL14EP, ARL4A, ARL4C, ARMC5, ARMC7, ARMCX6, ARRDC3, ARVCF, ASAH2B, ASB16, ASCC3, ASCL2, ASPHD2, ASPNAT, ATF3, ATF5, ATF7, ATXN1L, ATXN7L3B, AUNIP, AVIL, AXIN2, B3GALT5, B3GALT6, BAG5, BAHD1, BAK1, BAMBI, BARX2, BBS12, BCDIN3D, BCL11A, BCL2L2, BCL6, BCL7A, BCLAF3, BDNF, BET1L, BHLHA15, BHLHE40, BIN3, BIRC2, BIRC3, BLCAP, BLOC1S3, BLOC1S4, BMI1, BMP2, BMPR1B, BOK, BORCS6, BRD2, BTG1, BTG2, BTN2A1, BTN2A2, C15orf62, C17orf67, C18orf54, C19orf12, C19orf25, C1QTNF6, C1orf115, C1orf159, C1orf174, C1orf216, C1orf226, C1orf56, C1orf74, C21orf58, C21orf91, C2orf15, C2orf69, C2orf72, C3orf18, C4orf46, C5orf24, C6orf120, C6orf132, C9orf152, C9orf40, C9orf72, CABLES1, CABP4, CABYR, CAMKK1, CBX2, CBX4, CBX7, CCDC117, CCDC120, CCDC121, CCDC137, CCDC71, CCDC71L, CCDC78, CCDC97, CCN1, CCNG2, CCNL1, CCNL2, CCNO, CCNT1, CCRL2, CD274, CDAN1, CDC14A, CDC23, CDC25B, CDC42EP2, CDC42EP3, CDC42EP4, CDC42SE1, CDCA4, CDCA5, CDCA7, CDH24, CDK10, CDK20, CDK5R1, CDKN2D, CDPF1, CEBPA, CEBPB, CEBPD, CEBPG, CENPT, CEP162, CEP19, CEP97, CFAP161, CHAC1, CHAMP1, CHD2, CHIC1, CHMP6, CHRM3, CHRNA10, CHST3, CIAO3, CIPC, CISH, CIT, CKS2, CLBA1, CLCN7, CLDN23, CLDN4, CLIP4, CLK3, CLUH, CMIP, CMPK2, CNEP1R1, CNOT12, CNPPD1, CNST, CNTF, COA7, COG2, COIL, COMMD5, COPS3, COQ10A, CPLANE2, CPNE7, CPSF7, CPTP, CRACR2B, CRCP, CREBZF, CRK, CRKL, CRTAM, CSAD, CSF2, CSK, CSRNP1, CSRNP2, CSTF2T, CTDSPL2, CTH, CTU1, CWC25, CX3CL1, CXCR6, CXXC5, CYB561, CYB561D1, CYBC1, CYP1A1, CYP1B1, CYP2R1, CYREN, CYTH1, CYTH3, D2HGDH, DACT1, DBF4B, DCAF16, DCLRE1C, DCUN1D2, DDI2, DDIAS, DDIT4, DDX10, DDX11, DDX28, DDX31, DDX39A, DENND2C, DFFB, DGKQ, DIPK1B, DIPK2A, DIRAS2, DLC1, DMBX1, DMPK, DMRTA2, DMTF1, DNAAF2, DNAJB2, DNAJB9, DNAJC30, DNMT3B, DOK3, DOK7, DOLK, DOLPP1, DPF1, DSTYK, DTL, DTX4, DUSP1, DUSP18, DUSP22, DUSP3, DUSP6, DUSP7, DYRK2, E2F2, E2F7, EAF1, EDRF1, EEF1AKMT3, EEIG1, EFNA3, EFNA4, EFNA5, EGLN2, EGR1, EID2, EIF1B, ELAC1, ELF1, ELF3, EMC9, EME2, EMILIN1, EMILIN2, EML3, ENGASE, ENPP5, EPC1, EPC2, EPHA10, EPHA2, EPHA4, EPHB3, EPN2, EPOR, ERF, ERFE, ETAA1, EVA1C, EXOC8, EXOG, EXOSC6, EZH1, F8A1, FAAH, FADD, FAM110A, FAM110C, FAM168B, FAM174B, FAM193A, FAM217B, FAM219A, FAM219B, FAM220A, FAM241B, FAM43A, FAM53C, FAM89A, FANCC, FANCF, FAS, FASTKD5, FBF1, FBXL14, FBXL15, FBXL18, FBXL8, FBXO30, FBXO34, FBXO38, FBXO41, FBXO44, FBXO46, FBXO48, FBXO5, FBXO9, FBXW10B, FCHSD1, FEM1A, FEM1B, FEM1C, FERMT3, FGD1, FHIP2B, FJX1, FKBPL, FOS, FOXA1, FOXC1, FOXD1, FOXJ2, FOXK1, FOXP1, FOXQ1, FRAT1, FRAT2, FRMD3, FRMD4B, FRMD6, FRMD8, FRS2, FRYL, FSTL3, FUCA1, FUT1, FUT2, FUT4, FYN, FZD2, FZD5, FZD7, FZD8, GAB1, GAB2, GABARAPL1, GAD1, GADD45A, GADD45B, GARRE1, GATA2, GATA6, GATAD1, GATD1, GCC1, GCNT1, GDF15, GEM, GEMIN7, GFER, GFOD1, GFPT2, GIGYF1, GINS3, GJA3, GJB3, GLCCI1, GLI4, GLYCTK, GMEB2, GMNN, GMPPB, GNAI1, GOLGA8A, GON4L, GOSR2, GPR157, GPR37, GPR39, GPR63, GPRC5D, GPRIN2, GPT, GRB7, GRHL2, GRHL3, GRPEL2, GSPT2, GTF3C4, GTPBP2, GTPBP3, H1-2, H1-3, H2AC11, H2AC13, H2AC14, H2AC16, H2AC20, H2AC25, H2AC4, H2AC8, H2BC11, H2BC12, H2BC13, H2BC14, H2BC15, H2BC17, H2BC18, H2BC21, H2BC26, H2BC5, H2BC9, H3C12, H3C13, H3C2, H3C7, H4C11, H4C12, H4C13, H4C2, H4C3, H4C4, HACL1, HAGHL, HASPIN, HAUS3, HAUS8, HBEGF, HCFC1R1, HCFC2, HCN2, HDAC10, HDHD3, HEATR5B, HELB, HEMK1, HERC2, HES1, HES4, HES6, HES7, HEXD, HEXIM1, HHEX, HIC2, HILPDA, HJURP, HK2, HOMEZ, HOXA10, HOXA11, HOXA13, HOXA9, HOXB13, HOXB8, HOXD10, HOXD9, HPS6, HRCT1, HRH1, HSF4, HYLS1, IBA57, ID1, ID3, IDUA, IER3, IER5, IER5L, IFFO2, IFIT2, IFIT3, IFIT5, IFT52, IGSF9, IGSF9B, IL22RA1, IL24, IL36RN, IMP3, INAFM1, INAFM2, INAVA, ING1, ING2, ING3, ING4, ING5, INHBB, INKA2, INO80E, INPP5E, INPP5J, INTS5, INTS6L, IQCC, IRAK2, IRF1, IRF2BP1, IRF2BP2, IRF2BPL, IRGQ, IRS1, IRX3, IRX5, ISG20L2, ISL2, ISX, ITPKC, ITPR1, ITPRIPL2, JAGN1, JAM3, JMJD4, JOSD1, JPH1, JRK, JRKL, JUN, JUND, KBTBD6, KBTBD7, KCNE3, KCNJ11, KCNJ8, KCNK6, KCNV1, KCTD11, KCTD13, KCTD14, KCTD5, KCTD6, KDM5B, KDM8, KIAA0040, KIAA0232, KIAA1586, KICS2, KIF18B, KIFC2, KLF10, KLF11, KLF15, KLF16, KLF4, KLF9, KLHDC10, KLHDC7A, KLHDC8B, KLHL12, KLHL17, KLHL21, KLHL25, KLHL28, KLHL42, KLHL9, KRABD5, KRCC1, KTI12, L3HYPDH, LARGE1, LAT2, LATS2, LCMT2, LDAF1, LDB1, LDLR, LEMD2, LENG8, LETMD1, LFNG, LGALS2, LHX6, LIMD1, LIME1, LIN52, LIPT1, LIPT2, LMBR1L, LMNTD2, LPAR2, LPIN1, LPIN2, LPIN3, LPXN, LRATD1, LRATD2, LRFN4, LRIF1, LRP5, LRRC14, LRRC20, LSM11, LTB4R, LTB4R2, LUC7L3, LURAP1L, LUZP1, LYG1, LYPD6, LYSMD1, LYSMD3, LYSMD4, LZTR1, LZTS2, MAB21L4, MACIR, MAD1L1, MAFF, MAFG, MAFK, MAGEF1, MAML1, MAN2A2, MAN2C1, MANBAL, MAOB, MAP3K10, MAP3K8, MAPK12, MAPK14, MAPK8IP3, MARS2, MARVELD3, MAST3, MAT2A, MATCAP1, MAVS, MBLAC1, MBLAC2, MBP, MCL1, MCTP2, MDM4, MEAK7, MED10, MED18, MED22, MED26, MED27, MED29, MED7, MED9, MEGF6, MEPCE, METRN, METTL18, METTL3, METTL4, MEX3A, MFAP3, MFSD6L, MGAT2, MICAL3, MICALL2, MIEF2, MIER2, MIGA2, MIS12, MLLT10, MLPH, MMP14, MNT, MNX1, MOAP1, MOB2, MOB3C, MOCS3, MON1B, MOSMO, MPP3, MRFAP1L1, MRM1, MRPL49, MRTFA, MSANTD2, MSANTD4, MSL2, MSX1, MSX2, MTERF2, MTERF4, MTF2, MTHFD1L, MTHFR, MTNAP1, MTSS1, MTUS1, MTX3, MVD, MXRA8, MYBL1, MYCL, MYH3, MYOF, MYPOP, MYRIP, MZF1, NAA40, NABP1, NANP, NAT9, NBAS, NBEAL2, NBPF1, NBPF8, NCAPH2, NCBP2AS2, NCK1, NCR3LG1, NDEL1, NDP, NDUFAF5, NECTIN4, NEDD9, NEIL1, NEK11, NEU3, NEURL1B, NFKBIA, NFKBIL1, NFKBIZ, NHLRC3, NIPAL1, NKIRAS2, NKRF, NKX3-1, NLGN2, NLK, NLRX1, NOL3, NOXA1, NPDC1, NR1D1, NR2C2AP, NR2F1, NRARP, NRBP2, NRF1, NRP1, NTN3, NUDT14, NUDT18, NUFIP2, NUP205, NXT1, OAS2, OPA3, OPLAH, OPN1SW, ORAI1, ORC1, ORC6, ORMDL3, OSBPL7, OSGIN1, OSR2, OTUD1, OTULIN, OVOL1, OXLD1, OXSM, P2RY1, P2RY2, PABIR1, PALM3, PAN2, PANK3, PANO1, PAQR6, PAQR7, PARP16, PARP6, PARS2, PASK, PATZ1, PAX8, PAXIP1, PCED1A, PCGF2, PCGF6, PDCD7, PDE12, PDE4D, PDE9A, PDGFB, PDIK1L, PDP1, PDP2, PDS5B, PDSS1, PDX1, PDXP, PELI1, PELI3, PELO, PER1, PET117, PEX11A, PEX11B, PEX12, PGAP3, PGBD2, PGBD4, PGGHG, PGS1, PHETA1, PHF13, PHLDA1, PHOSPHO2, PIBF1, PIF1, PIGBOS1, PIGC, PIGQ, PIK3R3, PILRB, PIM1, PIM2, PIM3, PIP4P1, PISD, PIWIL4, PKD1, PKDCC, PLAC9, PLAGL2, PLAUR, PLCD4, PLD6, PLEKHF1, PLEKHG4, PLEKHH1, PLEKHJ1, PLEKHN1, PLEKHO2, PLK2, PLPP6, PLXNA3, PLXNB1, PMS2, PNISR, PNN, PNRC2, POFUT2, POFUT3, POFUT4, POLG2, POLR1G, POLR2D, POP7, POU5F1B, PPARA, PPCDC, PPFIBP2, PPM1F, PPP1R12C, PPP1R15A, PPP1R15B, PPP1R26, PPP1R3B, PPP1R3D, PPP1R3E, PRAG1, PRDM1, PRDM2, PRELID3A, PREP, PRIM2, PRKAB2, PRKCE, PRMT6, PROX1, PRR14L, PRR15, PRR15L, PRR5L, PRRG1, PRRT3, PRSS3, PRX, PSCA, PSD4, PSMC3IP, PTAR1, PTBP2, PTGER2, PTGER4, PTPDC1, PTPRJ, PUS3, PWWP2A, PWWP2B, PXDC1, PYGO2, PYROXD2, R3HCC1L, RAB11FIP2, RAB11FIP5, RAB19, RAB2B, RAB33B, RAB9A, RABIF, RAI1, RANBP6, RAP2B, RAPGEFL1, RARRES2, RASGEF1B, RASSF1, RASSF10, RASSF7, RBM14, RBM43, RBM48, RBM4B, RBM5, RBMXL1, RBP5, RCCD1, RDH14, RECQL5, RELL2, RELT, RESF1, RFXAP, RGL1, RGL3, RHBDD3, RHEBL1, RHOB, RHOBTB1, RHOG, RHOV, RHPN1, RIC1, RICTOR, RIOX1, RIPK4, RIT1, RND3, RNF113A, RNF122, RNF126, RNF139, RNF146, RNF169, RNF19A, RNF207, RNF215, RNF217, RNF223, RNF25, RNF34, RNF43, RNGTT, ROGDI, ROR1, RPP25L, RPP38, RPS6KL1, RPUSD2, RRH, RRS1, RSAD1, RSRP1, RTL10, RTL6, RTP3, RTTN, RUMY1, RUMY4, RUNDC1, RWDD2A, RWDD3, RXRB, S1PR2, SAC3D1, SACK1B, SAMD10, SAP30L, SASH1, SASS6, SAYSD1, SCAPER, SCIN, SCML2, SCO2, SDHAF1, SDR39U1, SEC31A, SEC31B, SELPLG, SEMA3B, SEMA3C, SENP5, SENP8, SEPTIN1, SERTAD1, SERTAD3, SESN1, SF3B2, SGK1, SH2B1, SH3BP2, SH3BP5L, SH3RF1, SHFL, SHROOM1, SIAH1, SIAH2, SIK3, SIPA1, SIPA1L2, SIRAL2, SIX4, SIX5, SKIDA1, SLC16A8, SLC19A1, SLC19A2, SLC1A1, SLC25A24, SLC25A25, SLC25A27, SLC25A28, SLC25A29, SLC25A37, SLC25A42, SLC25A44, SLC26A1, SLC26A11, SLC26A6, SLC29A2, SLC2A1, SLC30A1, SLC30A4, SLC35C1, SLC35E4, SLC36A1, SLC37A1, SLC38A2, SLC39A13, SLC46A1, SLC4A3, SLC52A3, SLC61A1, SLC66A1, SLC67A1, SLC6A6, SLC6A8, SLC71A1, SLC7A5, SLC9A3, SMAD3, SMAD7, SMCO4, SMCR8, SMG5, SMG8, SMG9, SMIM12, SMIM13, SMIM3, SMIM47, SMYD4, SNAI1, SNAPC5, SNIP1, SNN, SNRNP35, SNX11, SNX33, SNX5, SNX9, SOCS2, SOCS4, SOCS5, SOCS6, SOCS7, SORL1, SOWAHB, SOWAHC, SOX12, SOX4, SP5, SPATA2L, SPATS2L, SPHK2, SPIN3, SPPL2B, SPRN, SPRTN, SRMS, SRSF7, SS18L1, STBD1, STK3, STK35, STMND1, STON2, SUGP1, SULT1A1, SUOX, SUSD6, SWSAP1, SYCE1L, SYNJ2, SYT12, SYT8, SYTL1, TAB1, TADA1, TADA2B, TAF11, TAF1C, TAF7, TAF8, TAOK2, TBC1D20, TBC1D22B, TBC1D24, TBC1D2B, TBC1D8, TBCC, TBCCD1, TDG, TEAD3, TEDC1, TEDC2, TEF, TEFM, TEKTIP1, TELO2, TENM3, TENT4A, TENT5A, TENT5C, TEPSIN, TERF2IP, TERT, TEX10, TEX14, TFAP2A, TFAP2C, TGFB3, TGIF2, THADA, THAP10, THAP11, THAP5, THAP6, THEM6, THSD1, TICAM1, TIFA, TIGD2, TIGD3, TIMM10B, TIMM29, TIMM8A, TIPARP, TJAP1, TK2, TLCD5, TLE4, TLNRD1, TM2D3, TMC6, TMC8, TMCO6, TMEM101, TMEM102, TMEM106A, TMEM11, TMEM115, TMEM125, TMEM129, TMEM131L, TMEM139, TMEM140, TMEM167B, TMEM17, TMEM170A, TMEM170B, TMEM177, TMEM182, TMEM184A, TMEM185A, TMEM185B, TMEM186, TMEM203, TMEM221, TMEM243, TMEM250, TMEM259, TMEM267, TMEM41A, TMEM60, TMEM79, TMEM86A, TMUB2, TNFAIP1, TNFRSF10D, TNFRSF12A, TNFSF15, TNFSF9, TNK2, TNNI2, TNPO2, TOB1, TOB2, TOMM40L, TOPORS, TOR4A, TP53RK, TPM2, TPRA1, TRA2B, TRAF5, TRAM2, TRIB2, TRIB3, TRIM13, TRIM27, TRIM3, TRIM32, TRIM35, TRIM45, TRIM56, TRIM62, TRIM65, TRIM66, TRIM68, TRIO, TRMT10C, TRMT2A, TRMT61A, TRMU, TRPM2, TRPV1, TRPV3, TSC22D3, TSLIG2, TSPOAP1, TSSC4, TSTD2, TTC33, TUBGCP6, TUT1, TUT7, TWNK, TXLNA, TXNL4B, TYMP, TYSND1, TYW1B, TYW2, UBA2, UBALD1, UBIAD1, UBN1, UBOX5, UBR4, UBTD2, UFSP1, UNC119B, UNKL, UPF3B, UQCC4, USP24, USP27X, USP35, USP42, USP6NL, UTP14C, UVRAG, VAMP1, VANGL2, VCPIP1, VHL, VPS11, VPS13B, VPS18, VPS37C, VPS8, VRK1, VWA1, WDCP, WDR20, WDR27, WDR37, WDR4, WDR53, WDR5B, WDR6, WDR81, WDR89, WDR90, WEE1, WHR1, WIPF2, WNT5B, XKR8, XRCC3, YAE1, YJEFN3, YPEL2, YRDC, YTHDC1, YTHDF2, ZBED4, ZBED5, ZBED8, ZBED8L, ZBTB1, ZBTB26, ZBTB3, ZBTB32, ZBTB33, ZBTB37, ZBTB39, ZBTB4, ZBTB40, ZBTB42, ZBTB45, ZBTB47, ZBTB49, ZBTB5, ZBTB8A, ZC3H10, ZC3H12A, ZC3HAV1L, ZCCHC3, ZCCHC8, ZDHHC18, ZDHHC23, ZDHHC8, ZFAT, ZFC3H1, ZFP14, ZFP36L1, ZFP41, ZFP62, ZFP69, ZFTA, ZFYVE27, ZGLP1, ZGPAT, ZKSCAN2, ZKSCAN3, ZKSCAN8, ZMYND15, ZMYND8, ZNF10, ZNF101, ZNF107, ZNF112, ZNF12, ZNF121, ZNF136, ZNF160, ZNF165, ZNF169, ZNF17, ZNF174, ZNF180, ZNF181, ZNF182, ZNF189, ZNF211, ZNF212, ZNF215, ZNF217, ZNF226, ZNF227, ZNF232, ZNF234, ZNF235, ZNF239, ZNF24, ZNF248, ZNF260, ZNF263, ZNF274, ZNF275, ZNF280C, ZNF281, ZNF283, ZNF286A, ZNF316, ZNF318, ZNF319, ZNF322, ZNF324B, ZNF329, ZNF33A, ZNF33B, ZNF343, ZNF346, ZNF354A, ZNF354B, ZNF367, ZNF391, ZNF397, ZNF408, ZNF417, ZNF420, ZNF426, ZNF441, ZNF444, ZNF445, ZNF449, ZNF48, ZNF485, ZNF488, ZNF490, ZNF497, ZNF500, ZNF514, ZNF516, ZNF517, ZNF518A, ZNF518B, ZNF524, ZNF526, ZNF551, ZNF552, ZNF555, ZNF561, ZNF563, ZNF566, ZNF57, ZNF574, ZNF576, ZNF579, ZNF581, ZNF586, ZNF587, ZNF587B, ZNF589, ZNF594, ZNF596, ZNF607, ZNF609, ZNF619, ZNF620, ZNF624, ZNF628, ZNF629, ZNF641, ZNF644, ZNF646, ZNF655, ZNF668, ZNF670, ZNF672, ZNF680, ZNF69, ZNF691, ZNF692, ZNF696, ZNF697, ZNF70, ZNF708, ZNF71, ZNF710, ZNF717, ZNF718, ZNF721, ZNF74, ZNF740, ZNF747, ZNF749, ZNF75D, ZNF764, ZNF765, ZNF766, ZNF768, ZNF775, ZNF776, ZNF782, ZNF783, ZNF784, ZNF785, ZNF79, ZNF791, ZNF800, ZNF805, ZNF81, ZNF814, ZNF823, ZNF830, ZNF839, ZNF84, ZNF862, ZNF865, ZNF875, ZNF878, ZNHIT2, ZSCAN12, ZSCAN16, ZSCAN2, ZSCAN21, ZSCAN22, ZSCAN26, ZSCAN29, ZSCAN9, ZSWIM1, ZSWIM3, ZXDA, ZXDB, ZXDC
Column: 41467_2020_18266_MOESM5_ESM.xlsx-GANP1_3h_aux_to_GANP1_unt_Sig30-name
Caption: individual nucleoporin and found surprisingly distinct transcriptomic signatures for each constituent of BSK-NUPs (Fig. **2**)  Supplementary Data 2

Paper: PMC7486939 (part 4 of 5)
